Paper: PMC7677829
Source: Rummagene, which extracts columns of genes from supplementary tables. Genes are given as human symbols even where the study used another organism, and not in the table's order.

Column: bsr-40-bsr20202911.nxml--Gene_symbol
Caption: up-regulated genes, while BNC1, AOX1, and GSDME were among the most significantly down-regulated genes (**Table 2**)  Top 20 DEGs identified by meta-analysis across different datasetsCD24SOX17EPCAMWFDC2INAVAESRP1MECOMELF3CPMUC1BNC1AOX1GSDMEREEP1HAND2CLEC4MC21orf62PDGFDGIPC2PDE8B
Genes (20): GIPC2, CD24, PDGFD, SOX17, REEP1, CLEC4M, CP, AOX1, INAVA, EPCAM, MECOM, EPCIP, MUC1, ESRP1, GSDME, PDE8B, ELF3, WFDC2, HAND2, BNC1
